Paper: PMC11354802
Gene lists read by software from the paper's tables and supplementary files (Rummagene). Names were converted to human gene symbols, whatever the organism studied; row order is not kept.

Column: ijms-25-08687.nxml-Table_1-Studied_Gene
Genes (7): ATF4, ATF6, CREB3L1, DDIT3, EDEM1, ERN1, HSPA5
